Paper: PMC8763979 (part 2 of 2)
Source: Rummagene, which extracts columns of genes from supplementary tables. Genes are given as human symbols even where the study used another organism, and not in the table's order.

Column: Table_2.xlsx-cancer-LPGAT1
Caption: exhibiting the opposite in the other group. In the heatmap ( Figure 1A and **Table S2**)  Click here for additional data file
Genes (7): EFEMP2, HEG1, SC5D, CALCOCO1, TTYH2, LRRFIP1, ITGB4

Column: Table_2.xlsx-cancer-PRMT3
Caption: exhibiting the opposite in the other group. In the heatmap ( Figure 1A and **Table S2**)  Click here for additional data file
Genes (7): HP, THOC2, TTC7B, KMT2D, SCARA3, NTSR1, VIPR1

Column: Table_2.xlsx-cancer-IFT57
Caption: exhibiting the opposite in the other group. In the heatmap ( Figure 1A and **Table S2**)  Click here for additional data file
Genes (6): DCX, OAF, BACE1, STARD4, NNT, MRPL19

Column: Table_2.xlsx-cancer-ZCCHC2
Caption: exhibiting the opposite in the other group. In the heatmap ( Figure 1A and **Table S2**)  Click here for additional data file
Genes (7): NSDHL, PUM3, LYPD6, POGZ, STX1A, ZNRF4, OPN3

Column: Table_2.xlsx-cancer-BTG3
Caption: exhibiting the opposite in the other group. In the heatmap ( Figure 1A and **Table S2**)  Click here for additional data file
Genes (7): HSPA2, RRP15, PTPRS, KIF11, ENO3, CPPED1, PLEKHA2

Column: Table_2.xlsx-cancer-NOL8
Caption: exhibiting the opposite in the other group. In the heatmap ( Figure 1A and **Table S2**)  Click here for additional data file
Genes (7): SCAMP4, BANF2, IRS2, IL6, ATF3, HS3ST3A1, MYH11

Column: Table_2.xlsx-cancer-PRKAR2B
Caption: exhibiting the opposite in the other group. In the heatmap ( Figure 1A and **Table S2**)  Click here for additional data file
Genes (7): KRTAP2-1, GPR37, JPT1, RGS3, ANXA6, PUS1, PI16

Column: Table_2.xlsx-cancer-ADD3
Caption: exhibiting the opposite in the other group. In the heatmap ( Figure 1A and **Table S2**)  Click here for additional data file
Genes (7): HSPBAP1, PDIA5, ITIH4, INTS3, CCDC82, H2BC15, VWA1

Column: Table_2.xlsx-cancer-GNL2
Caption: exhibiting the opposite in the other group. In the heatmap ( Figure 1A and **Table S2**)  Click here for additional data file
Genes (7): GSDMC, PDE9A, RRS1, P4HA2, USE1, AGO4, MERTK

Column: Table_2.xlsx-cancer-CENPE
Caption: exhibiting the opposite in the other group. In the heatmap ( Figure 1A and **Table S2**)  Click here for additional data file
Genes (7): DDX10, SERPINA1, ATL1, MPHOSPH6, HOXB5, GRIK2, DBF4

Column: Table_2.xlsx-cancer-TIAM1
Caption: exhibiting the opposite in the other group. In the heatmap ( Figure 1A and **Table S2**)  Click here for additional data file
Genes (7): BID, RAB5C, ADGRE2, TNP1, PSMC3IP, SLC25A28, CCDC22

Column: Table_2.xlsx-cancer-NAA15
Caption: exhibiting the opposite in the other group. In the heatmap ( Figure 1A and **Table S2**)  Click here for additional data file
Genes (7): COP1, MACIR, VEGFB, FZD9, TFB2M, IFIT1, MTMR11

Column: Table_2.xlsx-cancer-ALG13
Caption: exhibiting the opposite in the other group. In the heatmap ( Figure 1A and **Table S2**)  Click here for additional data file
Genes (7): MSX2, DPEP1, SLC29A4, S100A8, HSD17B13, NR2F1, FBP2

Column: Table_2.xlsx-cancer-ZBTB10
Caption: exhibiting the opposite in the other group. In the heatmap ( Figure 1A and **Table S2**)  Click here for additional data file
Genes (7): ACAT2, ICOSLG, PTPRU, CAMKMT, CLIP2, MGARP, ADTRP

Column: Table_2.xlsx-cancer-ZNF84
Caption: exhibiting the opposite in the other group. In the heatmap ( Figure 1A and **Table S2**)  Click here for additional data file
Genes (6): SEPTIN10, FEV, TGFBI, ALG3, OSGIN1, ADORA2B

Column: Table_2.xlsx-cancer-BRWD1
Caption: exhibiting the opposite in the other group. In the heatmap ( Figure 1A and **Table S2**)  Click here for additional data file
Genes (7): KCNMB1, UCHL3, CES3, GSDME, SORD, CAPN5, SLC6A14

Column: Table_2.xlsx-cancer-FBXO5
Caption: exhibiting the opposite in the other group. In the heatmap ( Figure 1A and **Table S2**)  Click here for additional data file
Genes (7): DDIT4, MAD2L1, DCAF4, EDN1, ERN1, GALNTL6, C1R

Column: Table_2.xlsx-cancer-STK17A
Caption: exhibiting the opposite in the other group. In the heatmap ( Figure 1A and **Table S2**)  Click here for additional data file
Genes (7): ANO2, UBR3, CFAP410, COA7, PLPP2, SRGAP2B, POP5

Column: Table_2.xlsx-cancer-PSPH
Caption: exhibiting the opposite in the other group. In the heatmap ( Figure 1A and **Table S2**)  Click here for additional data file
Genes (6): H6PD, PLTP, FMO4, GJB5, PTOV1, CCDC86

Column: Table_2.xlsx-cancer-MBNL2
Caption: exhibiting the opposite in the other group. In the heatmap ( Figure 1A and **Table S2**)  Click here for additional data file
Genes (6): NBN, RPTOR, TARS2, ZMYM5, MTSS1, TENT5C

Column: Table_2.xlsx-cancer-SS18
Caption: exhibiting the opposite in the other group. In the heatmap ( Figure 1A and **Table S2**)  Click here for additional data file
Genes (7): CTRB1, ISG20, KLRG2, FN3K, ABCC3, ZNF253, CDCA8

Column: Table_2.xlsx-cancer-NCAPG
Caption: exhibiting the opposite in the other group. In the heatmap ( Figure 1A and **Table S2**)  Click here for additional data file
Genes (7): ACHE, CDKN3, BMP8A, RHBDL2, CCAR2, OR7C1, QPRT

Column: Table_2.xlsx-cancer-MAD2L1
Caption: exhibiting the opposite in the other group. In the heatmap ( Figure 1A and **Table S2**)  Click here for additional data file
Genes (7): CCL5, KLF9, PDE6H, CA8, TSFM, MTMR11, TRAF5

Column: Table_2.xlsx-cancer-CASP6
Caption: exhibiting the opposite in the other group. In the heatmap ( Figure 1A and **Table S2**)  Click here for additional data file
Genes (7): RAB40AL, ABCG1, LRRC61, WNT5B, UGGT1, TIPIN, EXO1

Column: Table_2.xlsx-cancer-RBBP8
Caption: exhibiting the opposite in the other group. In the heatmap ( Figure 1A and **Table S2**)  Click here for additional data file
Genes (7): NOP14, PTK2B, SH3BP2, RAP1A, DBNDD2, THBS3, TRMT5

Column: Table_2.xlsx-cancer-ECT2
Caption: exhibiting the opposite in the other group. In the heatmap ( Figure 1A and **Table S2**)  Click here for additional data file
Genes (6): DNMBP, FGFR4, KCNC3, IFI30, ZFTA, CDC27

Column: Table_2.xlsx-cancer-HSPA13
Caption: exhibiting the opposite in the other group. In the heatmap ( Figure 1A and **Table S2**)  Click here for additional data file
Genes (7): MAFK, MPZL2, GCH1, MMP25, FGD6, ECM1, KCNQ1

Column: Table_2.xlsx-cancer-FOLR1
Caption: exhibiting the opposite in the other group. In the heatmap ( Figure 1A and **Table S2**)  Click here for additional data file
Genes (7): TTC9, CHRD, NABP1, TEP1, KANK3, SCFD2, ORC2

Column: Table_2.xlsx-cancer-KLF10
Caption: exhibiting the opposite in the other group. In the heatmap ( Figure 1A and **Table S2**)  Click here for additional data file
Genes (6): LRRC17, GEMIN2, SKIL, TBC1D8, NQO2, DSG2

Column: Table_2.xlsx-cancer-CBR4
Caption: exhibiting the opposite in the other group. In the heatmap ( Figure 1A and **Table S2**)  Click here for additional data file
Genes (7): MYO1F, EIF2S3, CALML4, CTNS, RRAGD, COQ4, RNF19A

Column: Table_2.xlsx-cancer-NOC3L
Caption: exhibiting the opposite in the other group. In the heatmap ( Figure 1A and **Table S2**)  Click here for additional data file
Genes (7): FPGS, HMOX1, QTRT1, BCLAF1, MESP2, WIPI1, RNASE4

Column: Table_2.xlsx-cancer-SLC7A2
Caption: exhibiting the opposite in the other group. In the heatmap ( Figure 1A and **Table S2**)  Click here for additional data file
Genes (7): HTT, MMAA, WDR4, NCOA3, IL1R1, LHX2, CXADR

Column: Table_2.xlsx-cancer-ASCL1
Caption: exhibiting the opposite in the other group. In the heatmap ( Figure 1A and **Table S2**)  Click here for additional data file
Genes (7): WDR83, MALL, CCNE1, MMP9, TPH1, UPB1, CAMP

Column: Table_2.xlsx-cancer-ANKRD12
Caption: exhibiting the opposite in the other group. In the heatmap ( Figure 1A and **Table S2**)  Click here for additional data file
Genes (6): HMCES, KIF9, RCE1, PRMT3, CENPE, GRAMD2B

Column: Table_2.xlsx-cancer-MPDZ
Caption: exhibiting the opposite in the other group. In the heatmap ( Figure 1A and **Table S2**)  Click here for additional data file
Genes (7): C5orf46, IFT172, GBP3, LMO3, RFC4, ATXN7L1, CCS

Column: Table_2.xlsx-cancer-OAS2
Caption: exhibiting the opposite in the other group. In the heatmap ( Figure 1A and **Table S2**)  Click here for additional data file
Genes (7): ALDOB, SLC9A6, MLLT1, CDCA7L, RAB4B, ATP13A3, FNDC7

Column: Table_2.xlsx-cancer-TAF1D
Caption: exhibiting the opposite in the other group. In the heatmap ( Figure 1A and **Table S2**)  Click here for additional data file
Genes (7): IL18RAP, SLC6A1, PPL, TAF4B, DRAM1, SKIC3, CSGALNACT2

Column: Table_2.xlsx-cancer-TOPBP1
Caption: exhibiting the opposite in the other group. In the heatmap ( Figure 1A and **Table S2**)  Click here for additional data file
Genes (7): CLCN6, PPP1R3C, TRPM4, SLC44A1, HLF, ZNF124, SP100

Column: Table_2.xlsx-cancer-RAD54B
Caption: exhibiting the opposite in the other group. In the heatmap ( Figure 1A and **Table S2**)  Click here for additional data file
Genes (7): ZCCHC24, PRPF40A, IGF1, WNT9A, C1orf115, CMA1, ICAM5

Column: Table_2.xlsx-cancer-RTCA
Caption: exhibiting the opposite in the other group. In the heatmap ( Figure 1A and **Table S2**)  Click here for additional data file
Genes (7): MYOC, PCDHB5, SH3GLB2, RAB3B, MNT, GDF11, SLITRK6

Column: Table_2.xlsx-cancer-ATP8B1
Caption: exhibiting the opposite in the other group. In the heatmap ( Figure 1A and **Table S2**)  Click here for additional data file
Genes (7): CD8B, DSG1, PCNA, SHISA9, ZC3H7B, ZNF365, SYF2

Column: Table_2.xlsx-cancer-GOLGA4
Caption: exhibiting the opposite in the other group. In the heatmap ( Figure 1A and **Table S2**)  Click here for additional data file
Genes (7): CD5, CHST12, TMEM106A, PLPP1, CCNB1, VWA3B, GINS1

Column: Table_2.xlsx-cancer-CYP26B1
Caption: exhibiting the opposite in the other group. In the heatmap ( Figure 1A and **Table S2**)  Click here for additional data file
Genes (6): TRIM25, QTGAL, SDR16C5, BDH1, WDTC1, PIN4

Column: Table_2.xlsx-cancer-PUS1
Caption: exhibiting the opposite in the other group. In the heatmap ( Figure 1A and **Table S2**)  Click here for additional data file
Genes (7): MCHR1, APOA4, CHM, GDF15, TCF19, UNC119, HOXB5

Column: Table_2.xlsx-cancer-C1orf109
Caption: exhibiting the opposite in the other group. In the heatmap ( Figure 1A and **Table S2**)  Click here for additional data file
Genes (7): UFL1, CGREF1, GABRG2, BCL9, LRP5, FCGR2B, CSRP2

Column: Table_2.xlsx-cancer-LAMB1
Caption: exhibiting the opposite in the other group. In the heatmap ( Figure 1A and **Table S2**)  Click here for additional data file
Genes (7): PRAP1, RETREG3, NFKBIE, THEM6, MFAP3, DENND1A, CLSTN3

Column: Table_2.xlsx-cancer-TMED5
Caption: exhibiting the opposite in the other group. In the heatmap ( Figure 1A and **Table S2**)  Click here for additional data file
Genes (7): MATN2, ADRA2B, DGKD, ASAP3, S1PR3, PDE4D, CCNB2

Column: Table_2.xlsx-cancer-PEG10
Caption: exhibiting the opposite in the other group. In the heatmap ( Figure 1A and **Table S2**)  Click here for additional data file
Genes (7): ASPH, CAST, CAPN12, RNF152, SPOCK3, LTBP1, MBLAC2

Column: Table_2.xlsx-cancer-OAS1
Caption: exhibiting the opposite in the other group. In the heatmap ( Figure 1A and **Table S2**)  Click here for additional data file
Genes (5): NEIL3, SMURF1, MYO1D, CRYZ, CDC42BPA

Column: Table_2.xlsx-cancer-ID2
Caption: exhibiting the opposite in the other group. In the heatmap ( Figure 1A and **Table S2**)  Click here for additional data file
Genes (7): PSD3, IL18, OPRD1, RANBP9, ZNF549, APLP1, BBS2

Column: Table_2.xlsx-cancer-USP16
Caption: exhibiting the opposite in the other group. In the heatmap ( Figure 1A and **Table S2**)  Click here for additional data file
Genes (7): MIF4GD, MTERF3, RMND5B, ZNF467, DBF4, ADRA1B, GAMT

Column: Table_2.xlsx-cancer-NMRK1
Caption: exhibiting the opposite in the other group. In the heatmap ( Figure 1A and **Table S2**)  Click here for additional data file
Genes (7): NKG7, ANKRD33, LOXL1, AGER, S100A10, CEBPZ, RBP1

Column: Table_2.xlsx-cancer-AOPEP
Caption: exhibiting the opposite in the other group. In the heatmap ( Figure 1A and **Table S2**)  Click here for additional data file
Genes (7): ASB11, QSOX2, TH, AKAP5, TCEA2, LMTK3, CBL

Column: Table_2.xlsx-cancer-MRPL19
Caption: exhibiting the opposite in the other group. In the heatmap ( Figure 1A and **Table S2**)  Click here for additional data file
Genes (7): ITPR1, NINJ1, TRAPPC8, RIOX2, BCAR1, AKR1C2, SASH1

Column: Table_2.xlsx-cancer-COL9A3
Caption: exhibiting the opposite in the other group. In the heatmap ( Figure 1A and **Table S2**)  Click here for additional data file
Genes (7): STIP1, SERPINA3, SIX3, PRAF2, CCDC134, UROS, WDR47

Column: Table_2.xlsx-cancer-RMI1
Caption: exhibiting the opposite in the other group. In the heatmap ( Figure 1A and **Table S2**)  Click here for additional data file
Genes (7): SLC39A13, FAM131A, GP2, KRT80, LMNB1, RPRM, CIC

Column: Table_2.xlsx-cancer-RALGAPA1
Caption: exhibiting the opposite in the other group. In the heatmap ( Figure 1A and **Table S2**)  Click here for additional data file
Genes (7): EVX1, ZNF334, SH2D1B, FAM174B, PUS3, ISYNA1, MCM4

Column: Table_2.xlsx-cancer-MTIF2
Caption: exhibiting the opposite in the other group. In the heatmap ( Figure 1A and **Table S2**)  Click here for additional data file
Genes (7): CAMK2N1, PLCL1, ABCA4, DPYSL5, SLC22A7, PTPRE, NR1D2

Column: Table_2.xlsx-cancer-GOLGA8A
Caption: exhibiting the opposite in the other group. In the heatmap ( Figure 1A and **Table S2**)  Click here for additional data file
Genes (7): ABHD3, PRKACB, WDR43, CLIP2, SYN2, FTMT, CDS2

Column: Table_2.xlsx-cancer-ERI2
Caption: exhibiting the opposite in the other group. In the heatmap ( Figure 1A and **Table S2**)  Click here for additional data file
Genes (7): SPATC1L, EPHX1, AKR1C3, BLK, RNF41, ZC3H15, NME4

Column: Table_2.xlsx-cancer-UBA6
Caption: exhibiting the opposite in the other group. In the heatmap ( Figure 1A and **Table S2**)  Click here for additional data file
Genes (7): C2, ARRDC3, DPP7, TSPAN1, TFAM, PTGFR, VIP

Column: Table_2.xlsx-cancer-SMC3
Caption: exhibiting the opposite in the other group. In the heatmap ( Figure 1A and **Table S2**)  Click here for additional data file
Genes (7): ZNF789, SLC6A6, DLL3, CMBL, ABCA1, RASA2, HSD17B8

Column: Table_2.xlsx-cancer-LRIG1
Caption: exhibiting the opposite in the other group. In the heatmap ( Figure 1A and **Table S2**)  Click here for additional data file
Genes (7): ETV2, PRMT3, CA7, SMTNL1, MXRA7, NOL6, CSAD

Column: Table_2.xlsx-cancer-FASTKD1
Caption: exhibiting the opposite in the other group. In the heatmap ( Figure 1A and **Table S2**)  Click here for additional data file
Genes (7): TMEM40, MMP2, CDKL5, PTGIS, UBE3D, SEL1L, CHST11

Column: Table_2.xlsx-cancer-PRELID3B
Caption: exhibiting the opposite in the other group. In the heatmap ( Figure 1A and **Table S2**)  Click here for additional data file
Genes (7): FDFT1, APOBEC3B, SPPL2C, COL11A2, ID2, BAZ1A, PAK3

Column: Table_2.xlsx-cancer-TAF2
Caption: exhibiting the opposite in the other group. In the heatmap ( Figure 1A and **Table S2**)  Click here for additional data file
Genes (7): ADISSP, B3GALNT2, KRABD3, PBX3, CENPA, APH1B, LMOD1

Column: Table_2.xlsx-cancer-ZBTB11
Caption: exhibiting the opposite in the other group. In the heatmap ( Figure 1A and **Table S2**)  Click here for additional data file
Genes (7): OR10H1, FKBP6, PCDHB4, MED12L, GBF1, MYO5A, PLAT

Column: Table_2.xlsx-cancer-FAM216A
Caption: exhibiting the opposite in the other group. In the heatmap ( Figure 1A and **Table S2**)  Click here for additional data file
Genes (6): ALPK2, AASS, STPG1, SDCBP, PDE6G, SUPT6H

Column: Table_2.xlsx-cancer-NPEPPS
Caption: exhibiting the opposite in the other group. In the heatmap ( Figure 1A and **Table S2**)  Click here for additional data file
Genes (6): BUB1, HIP1, PAX1, CRY2, NHERF2, LELP1

Column: Table_2.xlsx-cancer-RANBP6
Caption: exhibiting the opposite in the other group. In the heatmap ( Figure 1A and **Table S2**)  Click here for additional data file
Genes (7): AKAP3, MAP3K7, MTFP1, PACSIN3, CDKN2B, PPM1N, NTHL1

Column: Table_2.xlsx-cancer-KIF5C
Caption: exhibiting the opposite in the other group. In the heatmap ( Figure 1A and **Table S2**)  Click here for additional data file
Genes (7): AP2B1, GAMT, HIRA, TUB, PTGER4, TMEM132B, PRPS1

Column: Table_2.xlsx-cancer-RRN3
Caption: exhibiting the opposite in the other group. In the heatmap ( Figure 1A and **Table S2**)  Click here for additional data file
Genes (7): ARC, SLC33A1, SYT1, CCNH, SCGB3A2, NDRG1, LAS1L

Column: Table_2.xlsx-cancer-DEPDC1
Caption: exhibiting the opposite in the other group. In the heatmap ( Figure 1A and **Table S2**)  Click here for additional data file
Genes (7): FXYD1, LSS, SLC7A2, PDZD2, HEY1, CCL7, IPO4

Column: Table_2.xlsx-cancer-HS2ST1
Caption: exhibiting the opposite in the other group. In the heatmap ( Figure 1A and **Table S2**)  Click here for additional data file
Genes (7): BMPR1B, RNF6, TMPRSS4, KATNAL1, L2HGDH, PPRC1, DTX4

Column: Table_2.xlsx-cancer-STIL
Caption: exhibiting the opposite in the other group. In the heatmap ( Figure 1A and **Table S2**)  Click here for additional data file
Genes (7): CSTA, ME3, HIGD1C, PRELID3A, RGS11, ZNF414, ITGB3

Column: Table_2.xlsx-cancer-BST2
Caption: exhibiting the opposite in the other group. In the heatmap ( Figure 1A and **Table S2**)  Click here for additional data file
Genes (7): KMT2D, ARHGAP29, GDPD3, NEDD9, ADAMTS8, ISOC2, NIPSNAP3A

Column: Table_2.xlsx-cancer-FKTN
Caption: exhibiting the opposite in the other group. In the heatmap ( Figure 1A and **Table S2**)  Click here for additional data file
Genes (7): ESF1, PPARD, GSS, SLC2A4, CREB3L2, POP1, CSHL1

Column: Table_2.xlsx-cancer-RASGRP1
Caption: exhibiting the opposite in the other group. In the heatmap ( Figure 1A and **Table S2**)  Click here for additional data file
Genes (7): ANKMY2, SLC41A3, MISP, HSPE1, ABCB10, CDC42EP2, MAX

Column: Table_2.xlsx-cancer-CEBPZ
Caption: exhibiting the opposite in the other group. In the heatmap ( Figure 1A and **Table S2**)  Click here for additional data file
Genes (7): C1QTNF4, NIP7, LYRM9, SAT1, NUP50, CD300LD, TRIM56

Column: Table_2.xlsx-cancer-SMARCA5
Caption: exhibiting the opposite in the other group. In the heatmap ( Figure 1A and **Table S2**)  Click here for additional data file
Genes (7): IQCK, GDPD2, CCDC86, FKBP5, NR2C2AP, MVD, PRRT2

Column: Table_2.xlsx-cancer-EHBP1
Caption: exhibiting the opposite in the other group. In the heatmap ( Figure 1A and **Table S2**)  Click here for additional data file
Genes (7): PTGER4, KLF12, NELL2, AMPD2, CYB561D2, STMN1, LONP2

Column: Table_2.xlsx-cancer-ARMCX5
Caption: exhibiting the opposite in the other group. In the heatmap ( Figure 1A and **Table S2**)  Click here for additional data file
Genes (6): SLC30A9, PLTP, GNAI2, TRNAU1AP, SLC12A4, HOXB2

Column: Table_2.xlsx-cancer-PLK4
Caption: exhibiting the opposite in the other group. In the heatmap ( Figure 1A and **Table S2**)  Click here for additional data file
Genes (6): CKS2, GABRA5, PLEKHA5, SAMD9, NOTCH3, CCDC124

Column: Table_2.xlsx-cancer-ZNF430
Caption: exhibiting the opposite in the other group. In the heatmap ( Figure 1A and **Table S2**)  Click here for additional data file
Genes (6): CCL20, IFT140, TTK, SULT2B1, CAPS, BNIP3L

Column: Table_2.xlsx-cancer-WIPF1
Caption: exhibiting the opposite in the other group. In the heatmap ( Figure 1A and **Table S2**)  Click here for additional data file
Genes (5): MAP1B, PHAX, REPIN1, METRN, CD79A

Column: Table_2.xlsx-cancer-RRP15
Caption: exhibiting the opposite in the other group. In the heatmap ( Figure 1A and **Table S2**)  Click here for additional data file
Genes (5): XRCC4, HYAL3, ATXN1, EXOSC9, DENND3

Column: Table_2.xlsx-cancer-MSH2
Caption: exhibiting the opposite in the other group. In the heatmap ( Figure 1A and **Table S2**)  Click here for additional data file
Genes (5): MPI, DYRK1B, RRM2B, FLT1, PUS7L

Column: Table_2.xlsx-cancer-MED17
Caption: exhibiting the opposite in the other group. In the heatmap ( Figure 1A and **Table S2**)  Click here for additional data file
Genes (5): MON1A, HDAC5, AQP3, LRP8, HLA-DQB2

Column: Table_2.xlsx-cancer-CUL5
Caption: exhibiting the opposite in the other group. In the heatmap ( Figure 1A and **Table S2**)  Click here for additional data file
Genes (5): P3H4, CNTFR, RPUSD4, CACNB1, EPB41L4A

Column: Table_2.xlsx-cancer-TTC39A
Caption: exhibiting the opposite in the other group. In the heatmap ( Figure 1A and **Table S2**)  Click here for additional data file
Genes (5): PGPEP1, GLI1, PRSS23, SPAG5, ZNF420

Column: Table_2.xlsx-cancer-PLA2G12A
Caption: exhibiting the opposite in the other group. In the heatmap ( Figure 1A and **Table S2**)  Click here for additional data file
Genes (5): MYCN, ULBP2, TRMT1, GATA6, ATF3
